Paper: PMC12012329
Gene lists read by software from the paper's tables and supplementary files (Rummagene). Names were converted to human gene symbols, whatever the organism studied; row order is not kept.

Column: GLIA-73-1166.nxml--Antigen
Genes (6): APOE, AQP4, IGFBP4, GFAP, MGP, S100B

Column: GLIA-73-1166-s001.xlsx-TOC-Supplemental_Table
Genes (18): RPS16, RPS17, RPS23, RPS19, RPS27, RPS26, RPS25, RPS13, RPS18, RPS21, PSMD1, FAU, RPS28, RPS5, RPS24, RPS15, RPS20, RPS29

Column: GLIA-73-1166-s001.xlsx-S20_Fig7_ADvsHP-NCI_GSEA-Unnamed_3
Genes (8): NANP, TCOF1, DAB2, PGM1, HSP90B1, FTL, ISG20, COX17

Column: GLIA-73-1166-s001.xlsx-S20_Fig7_ADvsHP-NCI_GSEA-Unnamed_4
Genes (7): TRIM21, HTRA1, GPX4, ENO1, RRP9, SLC7A5, MDH2

Column: GLIA-73-1166-s001.xlsx-S20_Fig7_ADvsHP-NCI_GSEA-Unnamed_5
Genes (8): NDUFA3, SNTB1, NOP56, PGM1, PRDX1, CAV1, GMPPA, OGFR

Column: GLIA-73-1166-s001.xlsx-S20_Fig7_ADvsHP-NCI_GSEA-Unnamed_6
Genes (8): ISG15, LUM, CALR, TIMM9, HSPA5, PSMC4, HSPE1, PFKP

Column: GLIA-73-1166-s001.xlsx-S20_Fig7_ADvsHP-NCI_GSEA-Unnamed_7
Genes (8): NOP2, ENO1, LAMC1, PKM, FDX1, PLSCR1, PRDX2, JMJD6

Column: GLIA-73-1166-s001.xlsx-S20_Fig7_ADvsHP-NCI_GSEA-Unnamed_8
Genes (8): NDRG1, DHCR24, MPHOSPH10, CDH11, GPX3, STAT2, OGDH, HSPA5

Column: GLIA-73-1166-s001.xlsx-S20_Fig7_ADvsHP-NCI_GSEA-Unnamed_9
Genes (9): PSMB5, IFIT1, NQO1, GRWD1, LGALS1, XYLT2, LDHA, OXA1L, IRF7

Column: GLIA-73-1166-s001.xlsx-S20_Fig7_ADvsHP-NCI_GSEA-Unnamed_10
Genes (9): ABCB6, LAMA1, EIF2AK2, MYBBP1A, CS, PELI1, XPNPEP1, PSMC4, SOD1

Column: GLIA-73-1166-s001.xlsx-S20_Fig7_ADvsHP-NCI_GSEA-Unnamed_11
Genes (9): IMMT, IRF7, HSPA5, STC2, G6PD, SCG2, RRP12, MX1, EXT2

Column: GLIA-73-1166-s001.xlsx-S20_Fig7_ADvsHP-NCI_GSEA-Unnamed_12
Genes (9): EXOSC5, SOD2, NR3C1, IFIT3, LDHA, FGF2, MYD88, SUCLG1, RPE

Column: GLIA-73-1166-s001.xlsx-S20_Fig7_ADvsHP-NCI_GSEA-Unnamed_13
Genes (9): LDHA, GPI, NOP16, EIF2AK2, SERPINH1, DLD, ABCC1, UBE2L6, PPIB

Column: GLIA-73-1166-s001.xlsx-S20_Fig7_ADvsHP-NCI_GSEA-Unnamed_14
Genes (9): SUPV3L1, ETFA, SERPINE1, SERPINH1, SP110, ME1, PDLIM1, MX1, STC2

Column: GLIA-73-1166-s001.xlsx-S20_Fig7_ADvsHP-NCI_GSEA-Unnamed_15
Genes (9): RCL1, ACO2, MEST, PFKP, ELF1, AGL, GPI, PRNP, NFKB1

Column: GLIA-73-1166-s001.xlsx-S20_Fig7_ADvsHP-NCI_GSEA-Unnamed_16
Genes (9): PPIA, GLRX, UQCRQ, IFIT3, TPI1, ME1, GREM1, HSPD1, CNP

Column: GLIA-73-1166-s001.xlsx-S20_Fig7_ADvsHP-NCI_GSEA-Unnamed_17
Genes (9): UBE2L6, PRDX6, SDC2, IDH3B, FSTL1, NOL3, NOLC1, TAP1, PRDX1

Column: GLIA-73-1166-s001.xlsx-S20_Fig7_ADvsHP-NCI_GSEA-Unnamed_18
Genes (9): SLC25A4, MAP3K6, TPI1, LRP1, TXNRD1, PSMB9, CYB5A, SAMHD1, GAPDH

Column: GLIA-73-1166-s001.xlsx-S20_Fig7_ADvsHP-NCI_GSEA-Unnamed_19
Genes (9): IGFBP3, PPIA, WDR43, LSP1, ACAA2, HELZ2, LDLR, CXCL6, SP110

Column: GLIA-73-1166-s001.xlsx-S20_Fig7_ADvsHP-NCI_GSEA-Unnamed_20
Genes (8): TAP1, GPC1, BCKDHA, CDH6, NIP7, ADAR, GLA, PFKP

Column: GLIA-73-1166-s001.xlsx-S20_Fig7_ADvsHP-NCI_GSEA-Unnamed_21
Genes (8): TPI1, GAPDH, PGK1, GBP2, SERPINE1, STAT1, CDK4, ECHS1

Column: GLIA-73-1166-s001.xlsx-S20_Fig7_ADvsHP-NCI_GSEA-Unnamed_22
Genes (8): AFG3L2, CAP2, PSMB9, HDLBP, PARP14, SDC2, IMP4, SSR1

Column: GLIA-73-1166-s001.xlsx-S20_Fig7_ADvsHP-NCI_GSEA-Unnamed_23
Genes (8): STC1, PRDX3, MXRA5, PDAP1, LAS1L, PLOD1, HELZ2, PARP9

Column: GLIA-73-1166-s001.xlsx-S20_Fig7_ADvsHP-NCI_GSEA-Unnamed_24
Genes (8): IDH3G, PGK1, ADAR, FZD8, QSOX1, PES1, JUN, TRIM25

Column: GLIA-73-1166-s001.xlsx-S20_Fig7_ADvsHP-NCI_GSEA-Unnamed_25
Genes (8): ANKZF1, PML, PLOD1, CMPK2, CYP51A1, CYCS, GMPPB, NDUFAF4

Column: GLIA-73-1166-s001.xlsx-S20_Fig7_ADvsHP-NCI_GSEA-Unnamed_26
Genes (8): NPM1, IGFBP3, CASP8, ERRFI1, PARP14, IDH3A, TIMP1, STC1

Column: GLIA-73-1166-s001.xlsx-S20_Fig7_ADvsHP-NCI_GSEA-Unnamed_27
Genes (8): LOX, IGFBP4, GPC1, PDP1, PARP12, TRIM25, CANX, BYSL

Column: GLIA-73-1166-s001.xlsx-S20_Fig7_ADvsHP-NCI_GSEA-Unnamed_28
Genes (8): DLST, DDX60, CMPK2, SLC29A2, SOD1, TPBG, FADS1, NTM

Column: GLIA-73-1166-s001.xlsx-S20_Fig7_ADvsHP-NCI_GSEA-Unnamed_29
Genes (8): MIF, PGK1, PLK1, QSOX1, MRPS30, PSME1, CASP8, PSPH

Column: GLIA-73-1166-s001.xlsx-S20_Fig7_ADvsHP-NCI_GSEA-Unnamed_30
Genes (8): FSTL3, G6PD, CDKN1B, PARP12, HDLBP, POR, FASTKD4, IRF9

Column: GLIA-73-1166-s001.xlsx-S20_Fig7_ADvsHP-NCI_GSEA-Unnamed_31
Genes (8): TIMM13, COPS5, TAPBP, FBLN2, AKR1A1, PA2G4, B2M, ENO2

Column: GLIA-73-1166-s001.xlsx-S20_Fig7_ADvsHP-NCI_GSEA-Unnamed_32
Genes (8): COL5A1, SORD, DDX60, IFIH1, MRTO4, STC1, PHB2, FN1

Column: GLIA-73-1166-s001.xlsx-S20_Fig7_ADvsHP-NCI_GSEA-Unnamed_33
Genes (8): PSME1, TDRD7, VDAC2, PYGL, MATN2, DHCR7, CSRP2, DDX18

Column: GLIA-73-1166-s001.xlsx-S20_Fig7_ADvsHP-NCI_GSEA-Unnamed_34
Genes (8): NMI, IRF9, IDI1, BGN, UQCRH, GALK2, PTX3, PUS1

Column: GLIA-73-1166-s001.xlsx-S20_Fig7_ADvsHP-NCI_GSEA-Unnamed_35
Genes (7): USO1, NNMT, GBE1, VAMP8, OAS1, PDHX, ANKZF1

Column: GLIA-73-1166-s001.xlsx-S20_Fig7_ADvsHP-NCI_GSEA-Unnamed_36
Genes (7): GBE1, TGFBI, LOXL2, NNT, MOV10, B2M, TPBG

Column: GLIA-73-1166-s001.xlsx-S20_Fig7_ADvsHP-NCI_GSEA-Unnamed_37
Genes (7): IGFBP3, TRAFD1, UPP1, MIF, TIMM10, PRKCA, PSMD12

Column: GLIA-73-1166-s001.xlsx-S20_Fig7_ADvsHP-NCI_GSEA-Unnamed_38
Genes (6): ANXA2, RAB1A, ENO2, PDE4B, ATP5MF, GPC1

Column: GLIA-73-1166-s001.xlsx-S20_Fig7_ADvsHP-NCI_GSEA-Unnamed_39
Genes (5): G6PD, IFIH1, BASP1, GLRX, MRPS11

Column: GLIA-73-1166-s001.xlsx-S20_Fig7_ADvsHP-NCI_GSEA-Unnamed_40
Genes (5): HLA-B, DECR1, COL5A1, CDKN1A, SGCD

Column: GLIA-73-1166-s001.xlsx-S20_Fig7_ADvsHP-NCI_GSEA-Unnamed_41
Genes (6): ECI1, PFKL, EDIL3, VHL, TDRD7, PRPS1

Column: GLIA-73-1166-s001.xlsx-S20_Fig7_ADvsHP-NCI_GSEA-Unnamed_42
Genes (6): SRPX, ADAM12, ACLY, TPST1, NMI, MRPL34

Column: GLIA-73-1166-s001.xlsx-S20_Fig7_ADvsHP-NCI_GSEA-Unnamed_43
Genes (6): RAPGEF6, PFKL, PYGB, UNG, OPA1, JUN

Column: GLIA-73-1166-s001.xlsx-S20_Fig7_ADvsHP-NCI_GSEA-Unnamed_44
Genes (6): MTX2, P4HA2, FERMT2, COPB2, UBE2D3, PTPN6

Column: GLIA-73-1166-s001.xlsx-S20_Fig7_ADvsHP-NCI_GSEA-Unnamed_45
Genes (6): GPC4, TRAFD1, TIMP3, ADD3, TGFBI, UQCRB

Column: GLIA-73-1166-s001.xlsx-S20_Fig7_ADvsHP-NCI_GSEA-Unnamed_46
Genes (5): GRHPR, TBK1, LOX, HTRA2, IDUA

Column: GLIA-73-1166-s001.xlsx-S20_Fig7_ADvsHP-NCI_GSEA-Unnamed_47
Genes (5): NAMPT, MYLK, SLC25A5, S100A4, GLRX

Column: GLIA-73-1166-s001.xlsx-S23_Fig8_PRS_RNA_GSEA-Unnamed_7
Genes (6): CRLF1, PTCH1, SAT1, PURA, IFITM3, EPB41

Column: GLIA-73-1166-s001.xlsx-S23_Fig8_PRS_RNA_GSEA-Unnamed_8
Genes (6): ARHGEF3, SLC12A2, ADAR, AMOT, EFEMP2, VAPA

Column: GLIA-73-1166-s001.xlsx-S23_Fig8_PRS_RNA_GSEA-Unnamed_9
Genes (6): ADGRG1, RALBP1, COMP, NUP98, ZBTB10, TENT5A

Column: GLIA-73-1166-s001.xlsx-S23_Fig8_PRS_RNA_GSEA-Unnamed_10
Genes (6): PPIB, ETS2, CD47, MERTK, SSH2, MAPK14

Column: GLIA-73-1166-s001.xlsx-S23_Fig8_PRS_RNA_GSEA-Unnamed_11
Genes (6): IGFBP4, PRP4K, ALDH1A3, TDRD7, RASA1, TLK1

Column: GLIA-73-1166-s001.xlsx-S23_Fig8_PRS_RNA_GSEA-Unnamed_12
Genes (6): TPM2, PLSCR1, UNC5C, HOOK3, GSR, RBM14

Column: GLIA-73-1166-s001.xlsx-S23_Fig8_PRS_RNA_GSEA-Unnamed_13
Genes (6): NRCAM, ATG4B, LIG3, TRIM21, HTRA1, TPD52

Column: GLIA-73-1166-s001.xlsx-S23_Fig8_PRS_RNA_GSEA-Unnamed_14
Genes (6): SMS, ARHGEF12, RAD23B, NUB1, CELSR1, LGALS1

Column: GLIA-73-1166-s001.xlsx-S23_Fig8_PRS_RNA_GSEA-Unnamed_15
Genes (6): ITSN1, HEY2, FUCA1, YTHDC1, CMTR1, PTK2B

Column: GLIA-73-1166-s001.xlsx-S23_Fig8_PRS_RNA_GSEA-Unnamed_16
Genes (6): MAP7, IL15, SMC1A, CKAP5, LAMP3, HEY1

Column: GLIA-73-1166-s001.xlsx-S23_Fig8_PRS_RNA_GSEA-Unnamed_17
Genes (6): APLP1, TMEM140, HMGCR, TLE1, WASL, RAD21

Column: GLIA-73-1166-s001.xlsx-S23_Fig8_PRS_RNA_GSEA-Unnamed_18
Genes (6): HNRNPU, ARFGEF1, PDLIM5, CDK6, ELF1, RHOB

Column: GLIA-73-1166-s001.xlsx-S23_Fig8_PRS_RNA_GSEA-Unnamed_19
Genes (6): RASAL2, RNF31, CENPN, ACHE, RICTOR, BDNF

Column: GLIA-73-1166-s001.xlsx-S23_Fig8_PRS_RNA_GSEA-Unnamed_20
Genes (6): PML, PIAS1, SMC1A, IRF9, LOXL1, CUL1

Column: GLIA-73-1166-s001.xlsx-S23_Fig8_PRS_RNA_GSEA-Unnamed_21
Genes (5): ACSL3, EIF2AK2, ACTA2, CDC42EP4, MTF2

Column: GLIA-73-1166-s001.xlsx-S23_Fig8_PRS_RNA_GSEA-Unnamed_22
Genes (5): ARHGAP27, FADS1, GADD45B, IFI35, DR1

Column: GLIA-73-1166-s001.xlsx-S23_Fig8_PRS_RNA_GSEA-Unnamed_23
Genes (5): SUV39H1, TAGLN, PARP9, ABI1, APPBP2

Column: GLIA-73-1166-s001.xlsx-S23_Fig8_PRS_RNA_GSEA-Unnamed_24
Genes (5): PREX1, AMD1, PLOD2, HMGCS1, EPSTI1

Column: GLIA-73-1166-s001.xlsx-S23_Fig8_PRS_RNA_GSEA-Unnamed_25
Genes (5): DBI, MID1, EMP3, ISG20, GSPT1

Column: GLIA-73-1166-s001.xlsx-S23_Fig8_PRS_RNA_GSEA-Unnamed_26
Genes (5): CTCF, SPTBN1, GBP2, GREM1, AKAP12

Column: GLIA-73-1166-s001.xlsx-S23_Fig8_PRS_RNA_GSEA-Unnamed_27
Genes (5): DKK1, IFI44, HERC3, CLIP1, SLC38A1

Column: GLIA-73-1166-s001.xlsx-S23_Fig8_PRS_RNA_GSEA-Unnamed_28
Genes (5): ILF3, KRT19, PDLIM5, TRIM5, COL1A1

Column: GLIA-73-1166-s001.xlsx-S23_Fig8_PRS_RNA_GSEA-Unnamed_29
Genes (5): PCOLCE2, NUP50, RASAL2, HPGD, TRIM25

Column: GLIA-73-1166-s001.xlsx-S23_Fig8_PRS_RNA_GSEA-Unnamed_30
Genes (5): ACTN4, NSD2, LY6E, INHBA, INPP4B

Column: GLIA-73-1166-s001.xlsx-S23_Fig8_PRS_RNA_GSEA-Unnamed_31
Genes (5): IFITM1, VIM, HIRA, RASA1, KRT8

Column: GLIA-73-1166-s001.xlsx-S23_Fig8_PRS_RNA_GSEA-Unnamed_32
Genes (5): WASF2, GPD1L, SP110, TGFBI, XPO1

Column: GLIA-73-1166-s001.xlsx-S23_Fig8_PRS_RNA_GSEA-Unnamed_33
Genes (5): CXCL12, HNRNPD, CAMKK2, PARP14, ALS2

Column: GLIA-73-1166-s001.xlsx-S23_Fig8_PRS_RNA_GSEA-Unnamed_34
Genes (5): TXNIP, SMARCC1, NNMT, CDK6, LRPPRC

Column: GLIA-73-1166-s001.xlsx-S23_Fig8_PRS_RNA_GSEA-Unnamed_35
Genes (5): PARP12, ARHGEF2, INCENP, PLPP1, GPX7

Column: GLIA-73-1166-s001.xlsx-S23_Fig8_PRS_RNA_GSEA-Unnamed_36
Genes (5): RRP12, CHEK1, CCN2, NMI, ARHGEF7

Column: GLIA-73-1166-s001.xlsx-S23_Fig8_PRS_RNA_GSEA-Unnamed_37
Genes (5): USP18, PDS5B, ARF6, PTPN21, COL16A1

Column: GLIA-73-1166-s001.xlsx-S23_Fig8_PRS_RNA_GSEA-Unnamed_38
Genes (5): HERC6, TIMP1, SHROOM2, SPCS3, CENPA

Column: GLIA-73-1166-s001.xlsx-S23_Fig8_PRS_RNA_GSEA-Unnamed_39
Genes (5): E2F3, SERPINE2, IRF1, NCK1, ZMIZ1

Column: GLIA-73-1166-s001.xlsx-S23_Fig8_PRS_RNA_GSEA-Unnamed_40
Genes (5): MEIS2, RPS6KA3, FGD6, RIPK2, FAS

Column: GLIA-73-1166-s001.xlsx-S23_Fig8_PRS_RNA_GSEA-Unnamed_41
Genes (5): CALU, TMEM50A, H2AZ2, HELZ2, ARHGAP29

Column: GLIA-73-1166-s001.xlsx-S23_Fig8_PRS_RNA_GSEA-Unnamed_42
Genes (5): SERPINE1, EFNA5, TNFAIP8, TRIM14, NEDD9

Column: GLIA-73-1166-s001.xlsx-S23_Fig8_PRS_RNA_GSEA-Unnamed_43
Genes (5): MGP, UBE2I, STAT2, KIF5B, RAB3GAP1

Column: GLIA-73-1166-s001.xlsx-S23_Fig8_PRS_RNA_GSEA-Unnamed_44
Genes (5): TUBD1, UCK2, IQGAP2, COL8A2, LAP3

Column: GLIA-73-1166-s001.xlsx-S23_Fig8_PRS_RNA_GSEA-Unnamed_45
Genes (5): ALMS1, IFITM2, TROAP, SERPINH1, FKBP5

Column: GLIA-73-1166-s001.xlsx-S24_Fig8_PRS_PTN_GSEA-Unnamed_6
Genes (9): BCL2L13, TXNIP, FHL1, ACO2, OGDH, NDUFAF4, MRPL3, GOSR2, FERMT2

Column: GLIA-73-1166-s001.xlsx-S24_Fig8_PRS_PTN_GSEA-Unnamed_7
Genes (9): STC2, MTIF2, IDH3B, FASTKD4, ACO2, PARP12, MYD88, CAP2, SOD1

Column: GLIA-73-1166-s001.xlsx-S24_Fig8_PRS_PTN_GSEA-Unnamed_8
Genes (9): RRP12, IDH3A, MYO1C, TAP1, MDH2, MRPS15, CD40, CDH6, STX16

Column: GLIA-73-1166-s001.xlsx-S24_Fig8_PRS_PTN_GSEA-Unnamed_9
Genes (10): SCRN1, SP110, HADH, MYL6B, JUN, MDH2, IDH3B, PARP12, TAPBP, HSPD1

Column: GLIA-73-1166-s001.xlsx-S24_Fig8_PRS_PTN_GSEA-Unnamed_10
Genes (10): ISG15, PLK1, CPT2, ADAM12, IDH3A, TAP1, HADH, NCAM1, LAMP2, TAPBP

Column: GLIA-73-1166-s001.xlsx-S24_Fig8_PRS_PTN_GSEA-Unnamed_11
Genes (10): CPT2, SEC24D, MRPS30, HSPE1, PLSCR1, TAP2, TAP1, CPOX, ADAM12, DAB2

Column: GLIA-73-1166-s001.xlsx-S24_Fig8_PRS_PTN_GSEA-Unnamed_12
Genes (10): PVR, RIPK2, NIP7, MYH2, ERP29, MDH2, NMI, SP110, STAM, CS

Column: GLIA-73-1166-s001.xlsx-S24_Fig8_PRS_PTN_GSEA-Unnamed_13
Genes (10): RIPK2, AP2B1, JAGN1, NOP56, PDHB, TPD52, SORBS3, SLIT3, CS, ISG15

Column: GLIA-73-1166-s001.xlsx-S24_Fig8_PRS_PTN_GSEA-Unnamed_14
Genes (10): PLSCR1, GLUL, MAPK12, RPS9, BET1, ISG20, MXRA5, PUS1, FDX1, PRDX3

Column: GLIA-73-1166-s001.xlsx-S24_Fig8_PRS_PTN_GSEA-Unnamed_15
Genes (8): DLD, MATN2, NOD1, EPHB3, GBF1, NOP16, B2M, MTX2

Column: GLIA-73-1166-s001.xlsx-S24_Fig8_PRS_PTN_GSEA-Unnamed_16
Genes (9): SUCLG1, SLC29A2, MRPL11, PTPN6, RHOB, ADAR, GLA, AGL, NMI

Column: GLIA-73-1166-s001.xlsx-S24_Fig8_PRS_PTN_GSEA-Unnamed_17
Genes (10): ARFGAP3, RIPK2, IDH3G, TDRD7, HTRA1, ATL2, PLXNB2, IFNGR1, TCOF1, PRDX3

Column: GLIA-73-1166-s001.xlsx-S24_Fig8_PRS_PTN_GSEA-Unnamed_18
Genes (10): IDH3G, ARFGEF2, ISG20, PDHB, PSMB9, AK1, ECHS1, RPS3A, PPAN, CDH11

Column: GLIA-73-1166-s001.xlsx-S24_Fig8_PRS_PTN_GSEA-Unnamed_19
Genes (9): HK2, COPB1, ABI1, CMPK2, SURF1, B2M, ECHS1, MYLK, SUCLG2

Column: GLIA-73-1166-s001.xlsx-S24_Fig8_PRS_PTN_GSEA-Unnamed_20
Genes (10): LAMA1, CAT, EIF2AK2, NOLC1, RPL9, MAPK1, MEF2A, ADAR, ETFA, PDHA1

Column: GLIA-73-1166-s001.xlsx-S24_Fig8_PRS_PTN_GSEA-Unnamed_21
Genes (10): PARP9, IMMT, STAT1, PES1, PTPN6, LAMC1, SH3BGR, RER1, DLD, DLST

Column: GLIA-73-1166-s001.xlsx-S24_Fig8_PRS_PTN_GSEA-Unnamed_22
Genes (10): HIBCH, SUCLG1, BASP1, DDX60, USO1, APBB1, PA2G4, TDRD7, MAOA, SMTN

Column: GLIA-73-1166-s001.xlsx-S24_Fig8_PRS_PTN_GSEA-Unnamed_23
Genes (10): PSMB9, HIBCH, LYN, MAPRE3, SUPV3L1, PSMB8, UQCRQ, PDHX, CLTA, PFN2

Column: GLIA-73-1166-s001.xlsx-S24_Fig8_PRS_PTN_GSEA-Unnamed_24
Genes (9): PDE4DIP, WDR43, SMS, IDH3G, COPB2, COL5A2, CMPK2, DHRS7, IFIT3

Column: GLIA-73-1166-s001.xlsx-S24_Fig8_PRS_PTN_GSEA-Unnamed_25
Genes (9): ECHS1, ACTA1, SNAP23, OAS3, MCEE, FSTL1, BCKDHA, MYBBP1A, PSMA3

Column: GLIA-73-1166-s001.xlsx-S24_Fig8_PRS_PTN_GSEA-Unnamed_26
Genes (9): EIF2AK2, SH2B1, STAT2, AK2, LOX, DDX18, LRPPRC, RDH11, ATP7A

Column: GLIA-73-1166-s001.xlsx-S24_Fig8_PRS_PTN_GSEA-Unnamed_27
Genes (9): WDR74, ARAF, LSP1, LGALS1, SEC22B, PHB2, MX1, PTPN2, ACSL1

Column: GLIA-73-1166-s001.xlsx-S24_Fig8_PRS_PTN_GSEA-Unnamed_28
Genes (9): PARP14, SDC1, TST, HSD17B10, MRPS22, SIRT2, MAP3K6, VAMP7, DDX60

Column: GLIA-73-1166-s001.xlsx-S24_Fig8_PRS_PTN_GSEA-Unnamed_29
Genes (9): TGM2, SLC25A1, MON2, GRWD1, TRIM21, NFKB1, UQCRB, NQO1, GPD2

Column: GLIA-73-1166-s001.xlsx-S24_Fig8_PRS_PTN_GSEA-Unnamed_30
Genes (9): PPIB, UTP20, IMMT, GBP2, TPM2, PSMB8, CLN5, DLAT, BPHL

Column: GLIA-73-1166-s001.xlsx-S24_Fig8_PRS_PTN_GSEA-Unnamed_31
Genes (9): CAV2, CNP, FZD8, STAT1, PRMT3, PDHA1, PRNP, ACAA1, PTCD3

Column: GLIA-73-1166-s001.xlsx-S24_Fig8_PRS_PTN_GSEA-Unnamed_32
Genes (9): TPM2, BYSL, ECI2, PLA2G4A, GPD2, HSPB2, RAB22A, TIMM9, PSME1

Column: GLIA-73-1166-s001.xlsx-S24_Fig8_PRS_PTN_GSEA-Unnamed_33
Genes (9): COL1A1, HMGCL, HELZ2, VPS45, PDP1, TALDO1, IFIT3, BAG1, RRP9

Column: GLIA-73-1166-s001.xlsx-S24_Fig8_PRS_PTN_GSEA-Unnamed_34
Genes (9): MRPL15, ACOX1, NOP2, YKT6, TRIM25, PSMA3, GREM1, GABARAPL2, DLST

Column: GLIA-73-1166-s001.xlsx-S24_Fig8_PRS_PTN_GSEA-Unnamed_35
Genes (8): AP3B1, PFKM, PNPT1, ECI1, CRLF1, AFG3L2, STAT2, GPAM

Column: GLIA-73-1166-s001.xlsx-S24_Fig8_PRS_PTN_GSEA-Unnamed_36
Genes (8): COL1A1, ABCA1, SLC25A10, DECR1, MRPS11, OGFR, FSTL3, RIPK1

Column: GLIA-73-1166-s001.xlsx-S24_Fig8_PRS_PTN_GSEA-Unnamed_37
Genes (8): ACOX1, IFI35, MX1, COL5A1, OPA1, AP2M1, MEF2D, ECH1

Column: GLIA-73-1166-s001.xlsx-S24_Fig8_PRS_PTN_GSEA-Unnamed_38
Genes (8): CRYZ, CYCS, PARP14, CD63, IFNGR1, ADCY9, PSME2, COL3A1

Column: GLIA-73-1166-s001.xlsx-S24_Fig8_PRS_PTN_GSEA-Unnamed_39
Genes (8): COPE, GHITM, GCDH, SAMHD1, UQCRC2, TRIM5, COL3A1, COL1A2

Column: GLIA-73-1166-s001.xlsx-S24_Fig8_PRS_PTN_GSEA-Unnamed_40
Genes (6): SRI, MRAS, GSTZ1, MCCC1, TPM4, UQCRQ

Column: GLIA-73-1166-s001.xlsx-S24_Fig8_PRS_PTN_GSEA-Unnamed_41
Genes (6): GLIPR1, PMPCA, DECR1, ACSL5, TRIM21, BIN1

Column: GLIA-73-1166-s001.xlsx-S24_Fig8_PRS_PTN_GSEA-Unnamed_42
Genes (6): FAP, PSME1, SDHA, BCKDHA, SGCD, NDUFAB1

Column: GLIA-73-1166-s001.xlsx-S24_Fig8_PRS_PTN_GSEA-Unnamed_43
Genes (6): HADHB, MRPL35, PDLIM4, CNN3, UQCR11, HELZ2

Column: GLIA-73-1166-s001.xlsx-S24_Fig8_PRS_PTN_GSEA-Unnamed_44
Genes (6): SERPINE1, GOT2, TRIM25, HPGD, ECH1, LPIN1

Column: GLIA-73-1166-s001.xlsx-S24_Fig8_PRS_PTN_GSEA-Unnamed_45
Genes (6): ACTN3, REEP6, FBLN2, DLAT, APOE, PNPT1

Column: GLIA-73-1166-s001.xlsx-S24_Fig8_PRS_PTN_GSEA-Unnamed_46
Genes (6): ENO3, SUCLA2, RREB1, CASP7, ITGA5, SLC25A4

Column: GLIA-73-1166-s001.xlsx-S24_Fig8_PRS_PTN_GSEA-Unnamed_47
Genes (6): OGFR, DBT, MEST, EHHADH, TAGLN, UQCRH
